Source: Rummagene, which extracts columns of genes from supplementary tables. Genes are given as human symbols even where the study used another organism, and not in the table's order.

Genes (5): NPPA, SLIT3, SMAD7, SOX5, TBX5
Column: jciinsight-7-158895-s058.xlsx-CM1-Unnamed_4
Caption: Supplemental table 4

Genes (10): ARHGAP26, CPEB4, EFNA5, LPL, MAPT, MYOT, MYPN, PLN, RPL3L, THRB
Column: jciinsight-7-158895-s058.xlsx-CM2-Unnamed_4
Caption: Supplemental table 4

Paper: PMC9221021
